Gene lists read by software from the paper's tables and supplementary files (Rummagene). Names were converted to human gene symbols, whatever the organism studied; row order is not kept.

Genes (5): RLN2 C6orf47 DIO3 F3 MAB21L3
Column: elife-80895-supp1.docx-0-Clone_1
Caption: DARPin sequence is indicated above with randomized residues indicated by a red X. See **Supplementary file 1**  List of DARPin sequences.Amino acid and nucleotide sequences are displayed for all characterized anti-gephyrin DARPins in this study

Genes (49): GSE1 WWC2 PAFAH1B1 LGI1 PLPP3 RAB3A DVL3 PEBP1 PRMT1 DVL1 MAGI3 ENAH NTM NLGN2 DTNA RAB5A VPS4A RAB4B EVL ARRB1 WWC1 CPEB3 MYH10 GRIK4 RAP2B PLD3 AP3M2 L1CAM ADCY5 CPEB2 THY1 VPS29 RAB7A GNAZ NRCAM GSK3A PTPRS VDAC1 CPNE6 RAB14 RAB5B GPHN CNTN1 RAB3C UCHL1 NPTN TRIM9 MOG COTL1
Column: elife-80895-fig5-data1.xlsx-Panel_C_D-Unnamed_21
Caption: List of interactors and relative abundance of detected proteins used to construct interaction networks and Venn diagrams in Figure 5C–E

Paper: PMC9674349
